Paper: PMC4965688
Source: Rummagene, which extracts columns of genes from supplementary tables. Genes are given as human symbols even where the study used another organism, and not in the table's order.

Column: GJHS-8-185.nxml--Unnamed_0; GJHS-8-185.nxml--Physician
Caption: **Table 6**  Thyroid and eye dose reduction (%)C1C2C3C4C5C6C7C8C9C10
Genes (8): C12orf57 C2 C3 C4A C5 C6 C7 C9
